Paper: PMC9521313
Source: Rummagene, which extracts columns of genes from supplementary tables. Genes are given as human symbols even where the study used another organism, and not in the table's order.

Column: Table_2.xlsx-cuproptosisExp-ID
Caption: difference genes are based on their mean value in high-risk and low-risk groups ( **Supplementary Table 2**)  Screening of genes with different risks of cuproptosis  Click here for additional data file
Genes (19): SLC31A1, LIPT2, DLD, ATP7B, CDKN2A, NLRP3, FDX1, DBT, LIAS, MTF1, LIPT1, NFE2L2, GCSH, DLST, ATP7A, DLAT, GLS, PDHA1, PDHB

Column: Table_1.xlsx-riskDiff-gene
Caption: literature and summarized the cuproptosis-related genes, and obtained a total of 19 genes (see **Table S1**)  Identification of differentially expressed cuproptosis-related genes in HCC  Click here for additional data file
Genes (28): CEP55, KIF18B, SULF1, ELOVL7, TMEM132A, PAGE4, POSTN, GTSE1, UPK3A, NTS, MAPK13, NXPH4, TTC36, CYP1A2, PKIB, SULT1C2, CA9, CYP1A1, IL4I1, KRT19, CTHRC1, TRIP13, BUB1B, DKK1, DEPDC1B, POU2AF3, IGF2BP2, SPHK1
